Paper: PMC11541023
Gene lists read by software from the paper's tables and supplementary files (Rummagene). Names were converted to human gene symbols, whatever the organism studied; row order is not kept.

Column: ab-24-0117.nxml-Table_2-Gene
Genes (14): IRF7 TJP1 OASL STAT1 MX1 CCL4 IL6 IFI6 JAK1 MYD88 GAPDH CXCR1 STAT2 TLR3
